Paper: PMC8631276 (part 1 of 2)
Source: Rummagene, which extracts columns of genes from supplementary tables. Genes are given as human symbols even where the study used another organism, and not in the table's order.

Column: DataSheet_2.xlsx-Table_S2_1_1-Unnamed_7
Caption: tumor and adjacent non-tumor tissue samples ( Figure 1A , Supplementary Figure S2A and **Supplementary Table S1**)  Click here for additional data file
Genes (1048): ZNF341 TH GNAI1 JAM2 ST6GALNAC3 SRPK1 NPDC1 SDE2 PGP PSMD11 KCNN2 HGF FITM1 TMEM14A NUP205 TACC2 FAM171A2 GSTCD PUF60 GNAL TBX10 ZC3H8 NAA20 TRIM28 FIGNL2 USP39 EPHX4 GPAA1 ZNF605 SLC52A2 MIIP TACSTD2 CTSG ZIC1 WHRN DCTN4 EIF2D NUSAP1 SQLE NCR1 CCNB2 MCM3 ALYREF SYCE3 AP5Z1 KIF5B FGF21 RIOX2 UHRF1 MED20 SPACA9 JCAD TBCE SLC25A35 RBMS3 G6PD LIFR RNF112 PEG10 TBKBP1 FPR1 TCOF1 ATAD3C LRRC1 USP21 YWHAG KIF19 DYNLT5 LPL MT1E CFAP157 CENPH FGF12 RBP7 BOP1 MORC4 ESS2 ID4 CABYR HSF1 ACACA ADCY10 RGS12 SAC3D1 ZP3 RAB5IF CYS1 TNFRSF18 CHRAC1 ADAM17 MYOM2 EDNRB PEMT HSD11B2 GMNN CBFA2T3 MCAM CDK5RAP2 MLLT3 SLBP ESM1 PRR11 CCDC170 RNF212 TM4SF5 PRSS22 CCDC142 IGF2R RCBTB1 ZNF485 NKAPL CD5L RPS6KA3 PHPT1 PTHLH KLRC1 SLCO1B3 HMGCLL1 COIL MEX3B PTCD1 PELI2 SIGLEC9 PRPF6 POLA2 TULP3 MAD2L1 LTK AGMO CR1L TMEM150B CDC20 BCAN LILRA1 ORC1 GRHL2 NFYA KCTD20 TMEM101 RTN2 RHEB FLT4 ZNF517 PTTG1 ZKSCAN5 PDE1B SLC22A1 NUP155 XPO5 TSPO2 GAREM2 IL18R1 PI4KB TREM2 FBXO43 RBM24 CMTM2 PTBP3 P2RY13 FAM53A MOGAT3 PIK3C2B ODC1 VDR CLEC9A TMEM108 RUFY1 CA12 SMYD5 PTN PRPF40B TXNRD1 SF3A3 NCOA2 RARB NUB1 ZNF831 IL24 DLGAP5 TNFRSF4 SGCE SFXN1 TMEM121 GJC3 SLC45A3 GSTM5 RACGAP1 CENPE RHBDL1 ZNF318 DHRS13 ANXA3 RNF43 CNRIP1 SAMD10 COLGALT1 CHKA POLG2 PCLAF CHST2 INCENP SF3A2 SAMD11 TBCC PLAU WDR86 VWA7 WSB2 TMEM250 TCL1A CLEC1B DHRS4 PRIM2 FOXP3 UGDH ACOT4 RET PRKAR2B PCNX3 KCNJ16 NCAM1 B3GNT5 HHAT AGBL2 TTLL1 VAT1 GZMH ATP6AP1 BIRC5 FOXN4 GABBR1 DLC1 C5orf58 CORO2A RALY NPLOC4 CCDC146 PIERCE2 CLEC4M ARPIN BCAP31 SATB2 TUBA1C IL6 MME VPS72 NOP58 WFDC1 RNF150 CR1 NAV1 ERG ZNF57 FANCA S100A12 GXYLT2 FCN2 VIPR1 IRF5 MRPL13 SCD5 SYTL3 WDR12 SSR3 PHYHIPL CENPU FAM222A ARMC9 CCDC183 SRM LMNA RSRC1 PYHIN1 CRIP3 TDP1 METTL3 TTC36 SLC25A25 MYO1F ZNF296 GTPBP2 EIF3D PLPP4 PGA3 RIMKLB GLUL MCRS1 IL13RA2 TCF21 PHF14 TMBIM1 CCT3 CAP2 UTP6 AP3M2 RTEL1 IGFALS KIFC1 ZNF334 MXD3 ZWINT THEM6 SHISA4 HAUS4 PRG2 CDKN3 CAND2 NIPSNAP2 GRK6 BUB3 IL18RAP GLB1L ZNF706 FAM162B SP5 OTUB2 SACK1D SASS6 ATP5MG MFAP4 ZNF572 MARCO AZI2 FXYD6 RPS6KC1 ZDHHC9 NECAB3 SND1 SPATC1L SEC24C EPHB1 CDKN2B SNAP47 NDUFA13 GINS4 KCNAB1 DEMA1 ATP6V0D2 ASPSCR1 NSD1 TSSK6 GPRASP1 PTPDC1 SLC25A33 TP53I3 VGLL4 DCAF16 SYT9 CCDC137 MTNAP1 TMPRSS9 ZNF346 PPP2R5A LTBP4 TPPP2 CREB3L4 ALLC SNRPB PLXNC1 RBM19 PCK1 SLC7A6 HEATR6 LILRA2 TRIM50 NEDD1 BPNT1 FOXK2 CA3 MROH6 CD200 ADGRE1 TRPM2 SFN GALNT10 PRMT3 OCRL RND3 PIGZ QSOX2 STEAP4 MTOR SEMA3C TFPI2 ZNF687 UBE2Z FAF2 GJB3 DEGS1 LILRB5 NUAK1 TRMT9B CD46 FAM220A ZMPSTE24 MCF2L2 GINS3 RASSF4 CDC123 SYP SPATA18 MAGEE1 FMNL3 HNRNPU ZNF3 CELSR3 CIART CXCL12 XPNPEP3 FKBPL PRKCA PDZD4 ELL3 HPS3 MAMSTR ZNF714 ANKRD55 PCNA HM13 AAGAB MSX1 FANCG MYO19 FRMD4B CSTA ACBD7 HAUS5 KISS1 TRIM24 FPR2 CS ZNF146 SPC24 CSPG5 ARMC1 ADRA2B N4BP3 NRM MRC1 KLRC3 PRKCB CCL15 DLK2 BRIP1 TCF15 AKR1B10 C2CD4D ZNF607 TBX15 EML2 UBE2T NCAPG SOWAHA DUT LST1 FLVCR1 FSIP2 CLPTM1 STEAP3 GRAP HK3 LILRA4 ATP6V1C1 SLC39A1 YEATS4 TOP2A DMKN THAP8 WFS1 PTMS CTDSPL2 TUBG2 VPS25 CRYBG2 TMEM69 EFTUD2 FSD1L WDR4 IFNG IRX3 CXCR2 ESF1 TUBB4B GZMK SIGLEC7 NXT2 TSPAN10 TMEM25 VPS33A NSD2 PRSS3 ZDHHC11 ACO1 SYN3 HMGB2 ROPN1L ATF6B BRCA2 SPART MS4A6A STEAP1B RNF213 TTL GTF3C3 CDC25A CCNE2 MDC1 ESRP1 CPSF4 EHF CLC TMEM266 DPF2 ST6GAL2 FAM180A PLA2G4C MELK ITGB4 DENND5A ACSM1 OLFML2B CA2 ACKR5 ASRGL1 PIF1 NXF3 FAM50A PDZK1 NABP2 FCER2 MSI1 RAD51D RPTOR LYPD3 ARHGAP15 TMEM181 RRM2 S100A3 KNL1 HMGA1 MAB21L3 SLC1A3 GNS GNRH2 PTGS2 JAG2 PDE4C BAG2 HAUS6 CD247 CLEC12A CKAP2 LILRB1 PNMA8A RNASE1 CCPG1 ATP6V0A1 ITGA9 ZBED4 RGS5 OR8A1 DHX16 GALNT14 IQCH SAXO4 CPD ASB16 ATAD2 PODXL2 DMXL2 TSLP CNTN1 TSPYL5 SLC36A1 CLN8 BOLA3 CPLANE1 MGAT4A NCOA5 SNAPIN PRPF3 RETREG1 KIF14 NEK8 RRP36 SACK1H SACK1F BMP5 DNAJB11 SKAP1 CCT5 SIGLEC16 PM20D1 GDPD1 TMEM201 APOBEC3A ANLN HJURP WDR62 GPR158 PDE2A GTF2H2C GPC3 OLFM1 GAL3ST1 DNAJC2 DEPDC1B PLK1 KRTCAP3 COA6 CD300H HYOU1 STXBP4 MTDH GLP2R C6orf47 CLXN PLVAP TSNAX DERL1 ZNF283 CASTOR2 SLC22A15 PABPC1 AP1S1 TEX9 GLB1 CSNK1G1 SLC35A3 OGG1 RHOBTB2 TIPIN PSMD14 PRF1 MKRN3 RCCD1 FICD PTPRB MYO5A HIGD1B DEFA3 ATIC FCAR MEX3A TK1 ESCO1 FIRRM B4GALT7 TBL2 TRIL TIMELESS FRRS1L ARHGEF39 DIRAS3 RRP1 TP53BP2 ZFP3 SKP2 ZSCAN2 PDE1A B3GALNT2 VRK1 PLP2 TMC7 RHOC MAPK1 CTHRC1 SLC22A10 SCGB3A1 ACYP1 TTI1 RBBP4 RNF187 CEP250 JRK CDCA4 PKN1 PADI4 RAB10 RIPOR3 ENPP7 SPAG5 STX6 VPS28 PRKAB2 WDR17 GAB2 LRRC55 AREL1 PVALB RAB25 NME5 CHST4 BRD3 LYVE1 ZNF273 CMTM4 TIAM1 FAM24B EZH2 UBL7 GDF9 ITLN1 IDUA PARS2 HBA1 UGGT1 SNX22 ZFP41 AQP7 TMEM164 MMRN1 GADD45B PSMD2 GALNT3 BASP1 GNA14 SULT1C2 SMG9 CPXM2 GCH1 OIP5 CD320 GLS CEP72 YY1AP1 TUBB P4HB RIOX1 KLRK1 TMCC3 THRSP SLC39A7 SLC35E3 TRPV4 DTYMK FGFR4 DVL2 ADGRD1 EXOC2 MAP10 MICB VPS11 HBB TOP6BL TRIM22 SYNGR2 AJM1 HS3ST2 TFAP2A NUAK2 PDIA6 DBH CD200R1 RIBC2 TNFRSF10C CEACAM3 UPK3A SOCS7 FOCAD NUP85 ZNF43 BCL2L12 CLIC6 TUSC1 PDRG1 CACNA1H OLA1 ABCD1 KIF20B RASL12 MRPL9 ZNF207 CBX2 DBNDD1 SSC4D SPIRE2 ZYX CSRP2 WASHC2A PCDH17 CTF1 SLC51B ADAMTS2 DSP PXMP4 NIPAL2 AATF SSUH2 CCDC34 OXLD1 E2F8 TLCD1 AARS2 DLG5 C1orf35 RAB24 PPARA LMNB1 CDC6 KAZN CD207 RIC3 LILRA5 ZNF7 SIGLEC11 SPRTN PNMA8B LRRC4 IQSEC3 COMMD5 C1R BMP4 UBD KIF23 RELB IRAK2 FRMD3 MS4A7 ACTN4 INMT TMEM120B FOXD2 C20orf202 RMI1 ZC2HC1A RHNO1 MUC6 PHF19 KLRC4 MTBP AIRIM CYP26A1 FAM163B TOP1MT ZNF792 OSR1 ZC3H3 LRRN1 GINS2 EPS8L3 TMEM74 COA7 TMEM45B IFT52 CPQ FAM216A RBM12B SLC25A47 ARHGAP33 PRDM7 DHX8 CHLSN CNFN GNG2 S100A10 TOMM40L UBE2O FOXM1 POC5 TNNC1 AIFM2 FAT1 AMPH S100A8 PRC1 SLX4 ANKRD65 FBXL6 ARFGEF2 SH3BP5L SPSB4 TIGD3 PSMD4 LIMK2 GON4L ZDHHC13 MS4A6E CHRNA4 CEACAM4 TOMM40 DUOX1 RRP1B CLEC4F BRF2 NUDT17 SLC5A11 COL5A3 MTA3 TARBP1 SLC25A39 LRRC14 TRIP4 CD300A TPX2 NOX4 ALG3 KLK11 DDX25 PYCR3 MYCT1 SLC8A1 CLCNKA PRDX6 SUMF2 PSMD1 ZSWIM1 IKBKG FUT2 DXO HAO2 ACKR3 CYB561A3 RNF39 ATP2A2 SNX12 IZUMO4 DPP4 PRELID1 ITGB1 PLGLB2 MPDZ NME1 ASF1B TMEM233 SANBR XCR1 LILRB2 BYSL FBXL18 MTMR11 IGF2 IFT80 EGLN1 IRAK3 ANGPT1 HMMR SNRPA CALR DNA2 C9orf40 DAP3 TFIP11 CDCA8 IL33R RECQL4 SRD5A2 NUPR1 NPBWR1 GNG11 SMG8 LRP12 DES SMAD6 SLC2A14 GBA1 UNC45A TAF5 DDX49 ILF2 SSC5D GZMM FANCM ZNF737 CXCR1 VRK2 RB1CC1 GABRD FSD1 BSG WDR45B SELP MBLAC1 CNIH4 LRP11 FCN1 PLK4 SPAG1 HSD17B13 PKDCC TSPAN11 MYO10 TP73 GTF3C2 ANKRD27 CLDN15 CXCL2 CCBE1 HSPA5 RPAP1 NOL7 TRIM16 TBC1D31 ERMP1 CEP83 LCP2 GCSAM PTP4A3 TESMIN NUDT10 CDKN2A CLGN ANKRD45 ACLY CDC42SE1 PITPNM3 FAM168B FAM53C PIP5K1A POLH PSMG3 NIPA2 NHLRC1 BLK ARHGAP10 UBIAD1 COQ6 THOP1 SLC35D4 HOXD8 HRCT1 SLC29A1 ZNF670 ZNF595 RFC1 ACTL6A MS4A4E ZNF696 ASPM B4GALNT1 SMYD3 LEO1 SLC39A3 GTF2I MFAP1 SIGIRR ARHGEF10 RAD9B MYO5C PDZRN4 LY6E OAZ3 CD1C DCLRE1B CIZ1 HSF2BP TNFSF4 FZD3

Column: DataSheet_2.xlsx-Table_S2_1_2-Unnamed_7
Caption: tumor and adjacent non-tumor tissue samples ( Figure 1A , Supplementary Figure S2A and **Supplementary Table S1**)  Click here for additional data file
Genes (132): CACNA1H CLGN B3GALNT2 RTN2 UPK3A SLC22A15 PLXNC1 SPC24 TMEM120B SPATA18 LRRC4 TH PCK1 DLG5 ZNF517 CDC42SE1 MRC1 TCF21 RFC1 CEP72 PRELID1 HGF MOGAT3 CLDN15 LILRA2 RHNO1 DUOX1 MYO5C OGG1 MBLAC1 ZNF737 UNC45A PXMP4 PRC1 ZNF7 FRMD3 TMCC3 PSMG3 VPS72 RCCD1 MAP10 TFAP2A DENND5A CXCL2 MFAP4 TACSTD2 CELSR3 C2CD4D TAF5 EHF TRIL ATIC SSUH2 BMP4 SIGLEC11 SFN UBD SP5 DLGAP5 LILRB2 ADCY10 FAM220A TMEM201 MTA3 ESCO1 SMYD5 GNG11 ACOT4 ZNF273 GMNN ZNF57 SLC29A1 FAM162B TULP3 GNS TRIM22 TCL1A S100A8 MXD3 NECAB3 PCDH17 VPS28 DHRS4 DEMA1 B4GALT7 ARMC1 FAM180A GRHL2 SIGLEC7 LILRB5 SATB2 RASSF4 GPC3 CDC20 NOP58 SDE2 RAB24 AGMO SLBP PIP5K1A ZNF696 CDKN3 HEATR6 NSD2 PPP2R5A TOMM40 MKRN3 SF3A3 TBX15 LCP2 TPPP2 LILRA5 SLC22A1 S100A12 CCL15 TSPO2 FOXM1 LILRA4 CA2 FAM222A CDC123 TMEM45B PRKAB2 ZNF831 TMBIM1 IFT80 GAREM2 SLC25A33 CASTOR2 TMEM150B ANKRD27 DUT

Column: DataSheet_2.xlsx-Table_S2_1_3-Unnamed_6
Caption: tumor and adjacent non-tumor tissue samples ( Figure 1A , Supplementary Figure S2A and **Supplementary Table S1**)  Click here for additional data file
Genes (1334): STK3 NCR3 REN ZNF581 CIMAP2 POLR2B NOTCH3 CDT1 ZNF384 INKA1 CADM1 CCDC97 DTHD1 NDRG1 TLDC2 MXRA5 TIGD6 BOLA2B BLOC1S3 PODXL PRMT5 LRRC25 GINS1 HDAC2 DBN1 C17orf58 RCAN3 EMC2 HNRNPA1 HS6ST1 SGIP1 FANCE WDR53 ARHGAP9 FOXP2 FOXK1 SCIMP MPV17 AMBP NOMO3 LIX1L ATP8B1 CNIH2 ITGB5 PTPN23 RCC1 TPM3 TXNDC16 PRDM15 NKD1 A2M TMEM255A KLC2 BLTP2 SUPT3H GNPAT MSMB SEMA5B TAF6 NELFE SSR1 IL22RA1 SLC16A3 DAB2IP VMA12 EMC1 EEF2KMT APEX1 PHLDB1 LGALS4 ID3 ITGB3BP ABLIM2 ZNF620 SLC45A4 CCT6A PRR15L ZNF221 B9D1 PBX4 DUSP12 ADAM23 GABARAPL1 ANKS1B NGFR CCDC24 AMPD3 CRELD2 MYL3 MASTL MED24 AGFG1 MEA1 PPP6R1 UBE2C PRXL2B COL4A1 SKA1 ST6GALNAC4 SCMH1 MEGF10 TMCO1 ARF1 KCNJ5 TET3 SPINDOC NEU1 THEM4 GPR160 C1QTNF3 EDEM3 TYSND1 CCSAP HGH1 KCNJ10 PNPLA7 ZSCAN31 NEIL3 NUP93 STOML1 ARHGAP25 ALPK2 IQCE NFKBIE ENPP2 ITGAV FXN SYNE1 MARK4 TMEM184B SLC2A1 SCN4B EBF1 TOR3A ZNF668 KLHL2 RIMS3 PARVG UTP18 ORM1 ACSM3 FTH1 HSPB1 ATP13A4 PDX1 MEX3D DCTN1 RNF8 MT1F EIF4A3 DLL4 NHERF2 SDF2L1 NUP43 IL4R ZNF736 DHX34 IRF8 TMCC1 VPS8 STK24 GNMT RAPGEFL1 KHDC4 HBA2 COMMD2 GPR19 COL21A1 PROX1 KLHL23 ANK3 NMB MBOAT7 NOCT SERPINH1 GNB5 C3orf85 AGRN SLC25A19 TMPRSS4 TIGIT CASP2 ABCB9 TUBA1B ZNF174 CBX8 LRRC42 CLIC1 CEP19 SPC25 SUCNR1 TMEM97 PRRT1 GIMAP5 REXO4 AGPAT4 ZFP69B PRCD AKIP1 MAPT ALG8 REPIN1 ZMIZ2 CTR9 PIGT YWHAZ FXYD1 YIF1B TSPAN33 UBAP2L ARID4B DENND4B ADGRB3 CAPN8 RANGAP1 BCORL1 PTPN13 ZC3HAV1L RIT1 SERPINF2 LIN9 KMO ZNF724 ZNF462 SPARC LDB2 LRRC4C HEY1 AMMECR1 ECM1 GAS2L3 RERGL CYFIP2 SDS CCDC47 CLCN2 ITGB8 SLC22A23 ARID3A OLFML2A ABHD12B CSNK2A1 USP36 CMTM1 ITK EPHA1 GREM2 RHBDF2 CUL7 GPR65 BDH2 VSTM2L PTGER2 PKM LAMA4 IMPDH2 SVEP1 ATOH8 MNS1 LIMCH1 NLE1 DRC11 C1orf74 CYP1A1 POLR2J3 AP4E1 UTP25 AKR1C3 MED22 TSEN54 GJC1 NTRK3 MVD ZNF552 CD22 ATP6V1E1 CDC23 APOF AGO2 TRIM6 ECI2 TMEM131 CDC25C FOSB NARF UBE2S ITGB1BP1 HES1 NAAA AFG2B CLYBL BRPF3 U2SURP COMT PTK2 CCDC3 S1PR5 FBXO44 ILF3 C12orf75 CD34 RAB29 STK39 CFAP53 ZKSCAN3 CUL9 GRHPR RECQL5 PSEN2 PDLIM7 MDK SMC2 NOA1 PLXDC1 PYGB DPP3 ADK ETV4 EDIL3 CHPF2 MRPS18A ARAP2 CNOT3 FCN3 RCN2 ACSL1 GOSR2 IGLON5 NAT1 DYRK2 C9 EPB41L4B ARHGAP18 RDH16 BAG6 SMIM19 IL1RAP ZNF219 EIF4E3 GART CDK2 GPR171 FOXO1 LAG3 FLT3 GCDH CTSH ZSCAN21 ECHDC3 RAD54B C1QTNF6 ELOVL2 GNGT2 SORBS1 MT1H CPSF3 PTGIS CCL20 SEC61A1 APOBEC3B NKIRAS2 APPL2 SPTBN2 IRF6 TMEM145 CABLES2 DOLK VANGL1 QTGAL BRD9 NTF3 FBXW9 CDC14B CCDC107 ANKRD52 BLMH AKR1B15 PAFAH1B3 IFI44L AKR1C2 ZBTB18 DTNBP1 ITGA6 TMPPE PDLIM5 LPCAT1 ITPKA GLIS2 SPP2 GSTZ1 CSPG4 STARD10 P3H2 RPP40 KMT5C MYO1A FKBP9 ATP8B2 PLOD2 KNSTRN DAPK2 PDGFRL GPSM1 ABL2 YKT6 WDR88 TXNDC5 B3GAT3 MAF1 ACSL4 TOMM20 PDSS2 FAM222B CDKN2C ACAA1 CDHR1 PRR19 ABHD4 TRIP13 ANP32E VSIG4 HAMP NAGPA AGPAT1 EPS15L1 FADS3 KCNA3 IL2RB HNRNPUL1 PUSL1 TINAGL1 FKBP11 GADD45G NELFA KIF26B ITIH1 SFRP1 CHTOP EPB41 SACS FBLIM1 IGF2BP3 ID1 PRAM1 EHMT2 FASTK TAGAP LBR GBP2 KPNA7 RFC2 SLC18B1 MT2A ERCC2 SLC38A7 DSCC1 APC2 PARG HEXA TRAF3IP3 MT1M UNC119 PES1 DHX57 PIEZO2 TOX GPR162 ZEB2 FAT4 RNF2 CAVIN2 KCND3 MSH6 ZBP1 ZHX2 CA5A GPR88 SSR2 PTH1R ABCB8 BPGM PLXNA2 MUC13 PLOD1 TRPM8 CSNK1D DNAJC5 LHX4 IL17D TRIB1 KLRF1 USP1 NUP37 NEK4 CUEDC1 CENPQ DBF4B USP5 SLC12A9 GLT8D2 ANKRD34A NHP2 C2CD4A CLN6 IL33 DNAJC10 SPATC1 GNAT1 TNXB FCGR2B TTYH3 SLC12A7 FMO1 KIF26A SLC13A2 CLEC2B PWWP2B KIAA0232 TBC1D16 C1orf198 CKAP4 C1orf56 CFP TMPRSS13 GRAMD1A PAK4 SSRP1 EIF3B STRN4 CENPW SLFN12 SLC9A9 GMFB LSM4 PSRC1 MESP2 FOXP4 TCHP CEP41 TUFT1 POGK HSD17B2 GOT2 KITLG ZFAT LSM2 ASPG SPHK1 ENO3 ZBTB12 PAK1IP1 ZNF385C PPP2R5D TAX1BP1 VWF P2RY12 TLR5 BCL9 ADH1A ADAMDEC1 GPANK1 ENTREP3 ITGA2 DDIT3 CPLX1 ARL2 C1orf105 DHX35 RPA1 ITGA5 RTN3 PGS1 PFKFB2 SLC25A44 CNP ERICH2 DRC10 NTHL1 EXOSC4 AP4M1 PCOLCE2 INTS7 QRICH2 CGREF1 SEMA6B VWA1 TMC8 THRA CD109 NID1 SCAMP3 CAD PIGC C20orf204 CD151 TUBE1 VPS13B SH3PXD2B MSH2 ADH1C CETP CBX1 CAPN2 PIK3CD DACH1 HCFC1 MIP KMT2B SCARA5 RRP15 IL12A ATP6V1H SQSTM1 CD1D TNFRSF9 BMF CDH24 MYBL2 C14orf180 TATDN1 RPRD2 PHOSPHO1 SMAD3 ADI1 VPS45 GTPBP4 GPBAR1 BUB1B FOXRED2 LRRC8D NXN CTNND2 B3GAT1 LCLAT1 ANO10 ORMDL2 FBLN5 ABHD17C DKK3 NSUN5 IPO9 IRAK1 DNAJC6 SLC35E4 GRHL3 IDO2 SCGN NUF2 FTSJ3 NUCB2 C6 SNRPC VBP1 HARBI1 SPRYD3 MCRIP1 FIBP MT1G AGBL5 NCAPH2 CCL3 SENP1 APOA1 SMO HPD KLF6 COTL1 SCD WASF2 KPTN THEM5 PRKCI SOX13 COXFA4L3 ABHD12 SLC44A4 ITGA3 SLC48A1 POC1A MAN1C1 CBR3 ACTR5 EFCAB7 HOMER3 UBE2Q2 ANGPT2 NCLN RBP5 ADM2 MT1X BFSP1 RAB11FIP4 SUCO FHAD1 GGPS1 KLRD1 METTL25 PCK2 PPOX TIMD4 SMARCAL1 ATF5 TUBG1 GZMA VPS37C PEG3 HHIP UNC5C MOGAT2 DUSP6 HGFAC PRKRIP1 NDOR1 PLBD2 DHRS1 APOA5 NOS1AP STX10 WDR72 APH1B FGR GNPTAB SCIN SLC26A6 NUP188 MPZL1 RUVBL1 COG2 SUV39H1 HAGHL TMEM106C UCK2 GDAP1 HFE NXPH4 MRGBP LAPTM4B ZFP36 AUNIP CRTAP JCHAIN ZC2HC1C NAT9 BBLN DEDD LRRK2 PDIA4 LIG3 NGRN TIGD7 DCAF11 SPINT1 THBD LAMC1 GPR174 PARVB TCF20 PRLR TUBA4A ZFP1 XCL2 ACTG2 MLYCD KNTC1 CD244 AKAP12 CARMIL3 BBX TEAD3 NGF ZFTRAF1 CEP128 FSBP CACYBP NFE2 HSP90AA1 XRCC1 SPTAN1 CRTAM EFCC1 UBQLN4 CLEC3B C17orf113 HSH2D GNE ID2 TBX21 GIMAP4 GTF2IRD1 PAG1 PARP2 TRIM45 LOXL2 MAP2 SLC6A9 LRRC20 FBXO45 DNAH14 CEP55 DONSON PIWIL2 SLC43A2 IKBKE TMEM161A ZNF865 ALG1 CHST7 CDH13 EHD4 ANKHD1-EIF4EBP3 LCAT BTBD19 ANKS4B DUSP23 SLC9D1 NUP62 GM2A TMEM147 EEF1D LY9 ABCC5 SLC35B2 C1QL1 SLC38A12 SLC35F6 ENKUR SFI1 ST6GALNAC2 TDRKH KDM5B ACAT1 RUMY3 PEA15 SPDL1 SPON2 F2RL2 EPB41L4A TRIB3 CD160 RRP12 C1QTNF1 ARMC6 VANGL2 OPTN CBX5 CCT8 CLRN3 MTCL2 RSPH1 CBX3 METTL1 NOS2 GRPEL1 ANKRD16 GULP1 SELENON MCM5 ZMIZ1 ATP13A1 ETS1 PPP1R3B NDST1 MTX1 NEMP1 RASGRF2 DUSP1 OPN3 PRRT3 RAB3A TAP2 NNMT VSIG10 NEBL RFWD3 KCTD17 CTSA C14orf93 RFX8 TACC3 SECTM1 KIF24 NIN RNF220 ARHGEF37 STIM1 PAQR9 CDCA5 PFKFB4 GCNT4 EMILIN1 SLC12A8 COL9A2 COL15A1 TMED9 FNDC3B CD226 CXCL11 AFF3 FIGNL1 CREB3L2 ORM2 TRIB2 STAG1 ALDH2 MAVS DEAF1 DEK TNIP3 CEP131 CCL23 MSC SNRNP200 OCLN CDCA3 MYO1D APOL4 PPP1R16A CMA1 ADH4 PDIA3 ADPRHL1 GNB1L IGFBP4 CNDP1 ALDH6A1 TMEM38A CXCL10 MBD6 ANXA2 PLEKHG6 FGFR1 ADH1B STPG1 MPHOSPH9 GNA12 PIGG RSPH14 ST8SIA6 ARHGEF2 RIPOR2 ZNF516 DPAGT1 CYTIP CAMK4 SLC17A5 SORT1 BAZ2A AZIN1 ST6GALNAC1 CELSR2 ZNF775 PRICKLE2 PPP1R11 ZNF852 COLEC10 ADAMTS7 RAN GGT5 CANT1 CNIH3 SLAMF7 MPV17L2 CASQ2 LRP10 ZBTB45 PIAS3 NCKAP5 ZBTB33 SLC37A1 PARPBP CAPN11 JRKL NR1I2 CANX GPR176 DPF3 ANAPC1 DYDC2 ADAMTS13 GOLPH3L BHLHA15 FCRL1 MSI2 FCRL6 SOX9 MPZL2 DNASE1L3 SMIM24 SELENOM ZPR1 SRRM3 BCOR NPC1 MCM10 EIF4G3 PTGDR BROX MAPKAPK2 CBX4 HNRNPA3 HSPA1L SGSM1 HDAC11 NPTN MMP24 SCML4 DHX37 FAM174B ANG PLXND1 PGM1 CEP85 ZNF544 ALG12 LMAN2 FYN UROC1 IRF2BP2 KPNB1 TRMT61A CDCA2 TMEM100 ZNF526 B4GALT3 TMEM185B UGT1A6 CCDC167 P4HA2 BATF IHH FSAF1 TXNL4A CYP4A11 DCAF4 CDH19 KIF2C MAP4K2 KPNA2 MPC1 IGSF21 C1orf162 KLHL31 CYB561D2 SDC2 AIDA TNRC18 E2F1 PRR7 C10orf88 CPE HMGXB3 NOP56 MRS2 TCFL5 PACSIN2 SLC14A1 MAFG RAP2A ATP1A1 GREB1 L3MBTL1 STAT1 RFC4 LIG1 UNK NFKBIL1 PIGS TKFC LMNB2 GRINA RFC5 FEN1 KCTD1 PRUNE1 SF3B4 SLC26A2 BAIAP2L2 GPRIN1 ZNF761 IGSF8 MTR MRPS23 IQANK1 TAP1 FFAR2 TEDC2 PPARGC1A PLA2G5 AGAP1 DPH2 MROH2A COXFA4L2 BLM CYP1A2 PKMYT1 XYLT2 GFPT1 SLC26A11 DLL1 ERBB3 STAB2 GPSM2 FBXL19 SPINK1 SPSB2 CENPA RNF44 SUN1 JMJD6 RTL10 TPM1 AVL9 PARD3B SHLD1 TGM3 KBTBD11 ABCA10 RIPK2 SESTD1 INKA2 CYGB NEURL3 DKC1 WDR76 CCDC102B TMEM209 FDPS TRAF7 DPT TAGLN2 HRAS CENPL ZBED8 MANF JMJD4 DTL NCDN C11orf96 PLAGL2 MSH5 SINHCAF DNMT1 MFSD6 SGO2 PHOSPHO2 E2F2 TBX19 PA2G4 EPPK1 BCAT1 SIPA1L3 SYNPO2 PYCR2 ATP9A TCEANC2 NCAPG2 FCER1A EHD2 SRI GPATCH1 ZCCHC24 ZNF260 NTS UBE2M CCNE1 SEC16B MTHFD1 GNAZ SLC2A2 PRIM1 DARS2 ADH6 MANBAL LECT2 OIT3 UBR5 DCN NPM3 CFL1 KLF4 FRMD8 POLR2K RBCK1 GNAO1 F13A1 SLC13A5 ANGPTL6 SVIL AZGP1 PDGFA IP6K1 ASS1 STC2 PHF20L1 SLFN12L PROK2 PIK3R5 CDK5 CD4 SPATS2 PDSS1 PRICKLE1 HCN3 TRAIP RNF152 MYOM3 NCOR1 TTPAL CD48 TMEM9 TEK NR4A1 PTCRA HKDC1 PROSER3 COL4A2 EIF2S2 CERS2 INPP5J ZNRF3 TAOK3 PLA2G1B PTGES3 IPCEF1 NECTIN1 PLEKHG2 AGBL3 SRSF12 KLRG1 TONSL SETDB1 RUNDC1 LYPD2 DDX52 A4GALT CYP1B1 ZSCAN12 BRI3BP PM20D2 GSDMD TIAM2 TMEM132A SPP1 ZNF623 ADAMTSL2 HMGXB4 EML6 IFT56 SULF2 PTGFRN SLC22A4 CST7 SPDYE6 TTLL5 TRIM31 SSB TMEM154 CHRNB4 PAPSS1 FGD6 CHML SEMA3F P2RX4 ASH1L PHYHD1 PLCB1 ARPC5 SAE1 HSP90AB1 CDK4 MCM7 SNX27 CASC3 ARG1 DDX20 C20orf96 ALDH8A1 PHB1 FAM91A1 LRPPRC CHTF18 AKR1D1 ADGRE3 UQCRQ COL8A1 TIGD5 TROAP PSPH BICDL1 SRGAP1 PKN3 AKR7A3 GPR137C MAP3K7CL DHRS12 FOS C6orf141 SLCO3A1 ZNF184 UGP2 UBLCP1 ZWILCH PTPRG TAF1A KRT17 CDPF1 GFOD2 APOC3 PTPRN2 C1QTNF7 CYB5D2 EXOC6 PLEKHF2 SPRYD4 SHARPIN WASHC2C SYNJ2 BMPER FKBP1A ADGRA3 SPATA24 JPT1 CDHR2 TMEM82 KDM8 TMEM198 SOX12 RUSC1 PPL LARGE2 RAB11FIP1 NPM2 FLT1 BCL7A
